Paper: PMC10643807
Gene lists read by software from the paper's tables and supplementary files (Rummagene). Names were converted to human gene symbols, whatever the organism studied; row order is not kept.

Column: 12672_2023_819_MOESM2_ESM.xlsx-Sheet_1-Unnamed_1
Caption: The 34**2**  Additional file 2: Table S3. The genes related to stemness and Exhausted T cells
Genes (879): AADAC, AASS, ABAT, ABCA6, ABCA8, ABCA9, ABCB11, ABCB4, ABCC2, ABCC8, ABCD2, ACAD11, ACADL, ACAP1, ACE2, ACER2, ACKR2, ACKR5, ACOT12, ACSL6, ACSM2A, ACSM2B, ACSM5, ACTN2, ADAMDEC1, ADAMTS17, ADAMTSL3, ADAP1, ADGRE1, ADGRG5, ADH1B, ADH1C, ADRA1A, ADRA1B, AFM, AFP, AIF1, AIM2, AKR7A3, ALDH1L1, ALDOB, ALOX5AP, AMPD1, ANKRD22, ANKRD55, ANO9, AOAH, AOX1, APOA5, APOBEC3C, APOBEC3D, APOBEC3G, APOBEC3H, APOC4, AQP4, AQP9, ARHGAP15, ARHGAP30, ARHGAP9, ARHGEF35, ARL2BP, ARL4C, AS3MT, ASAH2, ASAP2, ASB2, ASB4, ASCL1, ASCL2, ASPDH, ASXL3, ATP1A2, ATP1A3, ATP2A3, AURKB, B4GALNT4, BANK1, BASP1, BATF, BATF3, BCL11B, BCL2A1, BCL2L14, BCO2, BEX2, BFSP2, BHMT, BHMT2, BIN2, BIRC5, BTLA, BTNL9, C11orf21, C16orf54, C1QA, C1QB, C1QC, C1orf162, C2CD4A, C3orf85, C4BPA, C8A, C9orf152, CA2, CA9, CALHM6, CAMK2B, CARD11, CARD16, CARMIL2, CBLN4, CBS, CCDC158, CCDC177, CCDC187, CCDC88B, CCL13, CCL19, CCL21, CCL3, CCL4, CCL4L2, CCL5, CCL8, CCNB2, CCND2, CCNK, CCR2, CCR5, CCR7, CD19, CD1A, CD1B, CD2, CD244, CD247, CD27, CD300LF, CD300LG, CD37, CD38, CD3D, CD3E, CD3G, CD40LG, CD48, CD5, CD52, CD53, CD5L, CD6, CD69, CD7, CD70, CD72, CD74, CD79A, CD79B, CD80, CD86, CD8A, CD8B, CD96, CDC20, CDCA3, CDCA7, CDCP1, CDT1, CEACAM21, CEACAM6, CENPA, CENPM, CERS1, CES1, CES2, CES4A, CES5A, CFD, CFHR4, CFHR5, CHI3L1, CHI3L2, CHRM3, CHRNA4, CHST9, CIBAR2, CIDEB, CIITA, CLEC12A, CLEC2D, CLEC2L, CLEC4E, CLEC9A, CLNK, CMBL, CNKSR1, CNR2, CNTN3, CNTNAP2, CNTNAP3, COL25A1, CORO1A, COTL1, CPB2, CPED1, CPN2, CPS1, CPVL, CR2, CRIP1, CRIPTO, CRTAM, CRYBG3, CST7, CTH, CTLA4, CTSW, CUX2, CXCL10, CXCL11, CXCL13, CXCL14, CXCL17, CXCL9, CXCR3, CXCR4, CXCR6, CXorf65, CYB5D1, CYBA, CYBB, CYP17A1, CYP1A2, CYP2A13, CYP2A6, CYP2A7, CYP2B6, CYP2C8, CYP2C9, CYP39A1, CYP3A4, CYP3A43, CYP4A11, CYP4A22, CYP4F11, CYP4F2, CYP7A1, CYP8B1, CYTH4, CYTIP, DAO, DAPP1, DBH, DCST1, DEF6, DEFB132, DENND2D, DEPDC1B, DERL3, DES, DHTKD1, DIO1, DLX2, DMGDH, DMKN, DNAH11, DNAH8, DOCK2, DOCK8, DOK2, DPEP1, DPYS, DQX1, DRD1, DSG1, DTHD1, DUSP2, DUSP9, EBI3, EEF1A2, EFCAB12, EFCAB6, EHHADH, ELFN1, EMB, ENAM, EOMES, EPSTI1, ERFL, ERMN, ERRFI1, ESR1, ETNPPL, ETV7, EVI2B, EVPLL, EXPH5, F11, F12, F13B, F9, FABP4, FAM13C, FAM180A, FAM240C, FASLG, FAT4, FATE1, FBXW10, FCER1G, FCGR1A, FCGR3A, FCHO1, FCMR, FCN1, FCRL1, FCRL2, FCRL3, FCRL5, FCRL6, FCRLA, FERMT3, FGD3, FGF13, FGF2, FGF21, FMO2, FMO3, FMO4, FNDC5, FRRS1, FUT7, FXYD2, FXYD3, FYB1, FYB2, G6PC1, GALNT15, GALNT4, GASK1A, GATA3, GBP5, GCK, GCKR, GCSAM, GDA, GDNF, GFI1, GFRA1, GIPR, GLS2, GLYAT, GLYATL1, GMFG, GMNC, GNG8, GNLY, GOLGA6A, GOLGA6B, GOLGA8M, GOLGA8R, GPAM, GPC3, GPD1, GPLD1, GPR132, GPR146, GPR17, GPR171, GPR174, GPR18, GPR20, GPR37, GPR55, GPR68, GPR75, GPR84, GPSM3, GPT2, GRPR, GSTP1, GUCA2A, GYS2, GZMA, GZMB, GZMH, GZMK, GZMM, H2AC25, HAO1, HAO2, HAPLN3, HAVCR2, HCK, HCST, HEPACAM, HJV, HLA-A, HLA-B, HLA-DMA, HLA-DMB, HLA-DOA, HLA-DOB, HLA-DPA1, HLA-DPB1, HLA-DQA1, HLA-DQA2, HLA-DQB1, HLA-DQB2, HLA-DRA, HLA-DRB1, HLA-DRB5, HLA-F, HMGA2, HMGCS2, HOMER2, HOPX, HORMAD2, HOXC10, HOXC4, HOXC9, HPD, HPX, HRG, HSD11B1, HSD17B13, HSD17B6, HSD3B1, HSH2D, ICAM3, ICOS, IDO1, IFNG, IGF2BP2, IGLL5, IGSF10, IGSF6, IKBKE, IKZF1, IKZF3, IL12RB1, IL16, IL18, IL18BP, IL20RA, IL21R, IL24, IL27, IL2RA, IL2RB, IL2RG, IL4I1, IL7R, ILDR2, INHBC, INS-IGF2, INSL3, IPCEF1, IRF4, IRF6, ITGB2, ITGB3, ITK, ITM2A, IYD, JAK3, JAKMIP1, JAML, JCHAIN, JSRP1, KBTBD11, KCNA3, KCNB1, KCND3, KCNJ10, KCNJ4, KCNK9, KCNN4, KCNQ5, KHDC1, KIAA2012, KIF1A, KIF2C, KIFC1, KIR2DL4, KISS1R, KLHL11, KLHL34, KLK1, KLRB1, KLRC1, KLRD1, KLRK1, KRT19, LAG3, LAIR2, LAMP5, LAPTM5, LAX1, LCK, LCP1, LCP2, LECT2, LEPR, LGALS2, LILRB1, LILRB4, LIMD2, LINGO4, LRRC2, LRRTM4, LSP1, LST1, LTA, LTB, LY9, MAB21L3, MAEL, MAL, MAMDC2, MAP4K1, MAPK13, MASP2, MAT1A, MBL2, MCOLN2, MDK, MEI1, MEP1A, MFAP3L, MICU3, MIXL1, MMP12, MMP25, MMP9, MOGAT1, MOGAT2, MPDZ, MPPED1, MROH2A, MS4A1, MT-ND4L, MYBL2, MYEF2, MYO16, MYO1G, MYRIP, MZB1, NAALADL1, NAT2, NBPF26, NCF1, NCF4, NCKAP1L, NCR1, NCR3, NECAB2, NEDD4, NELL2, NEURL3, NHSL2, NID2, NKG7, NLRP14, NLRP2, NLRP6, NLRP7, NNAT, NOMO3, NPFFR1, NPR3, NR1I2, NTN3, NTS, OGDHL, OPN3, OR2A7, OR2I1, OTC, P2RX5, P2RY10, P2RY6, PAFAH1B3, PAH, PALM2AKAP2, PANX2, PAPPA2, PARVG, PBX4, PCDHAC2, PCDHGA12, PCDHGB7, PCDHGC3, PCED1B, PCSK1N, PCSK6, PDCD1, PDE6G, PDK4, PDXP, PEBP4, PEG10, PFKFB1, PGC, PIK3CD, PIM2, PIMREG, PITX1, PKIA, PKLR, PKM, PLA2G2D, PLAAT4, PLAC8, PLD4, PLEK, PLEKHB1, PLEKHO1, PLG, PLXNA4, PNCK, PNOC, PON1, POU2AF1, POU2F2, PPP2R2B, PRAMEF10, PRAMEF33, PRDM8, PRF1, PRG4, PRKCB, PRKCQ, PRODH, PROZ, PRRX2, PRSS21, PRSS51, PSMB9, PSTPIP1, PTAFR, PTPN22, PTPN7, PTPRC, PTTG1, PYCARD, PYHIN1, RAB33A, RAB39B, RAC2, RANBP3L, RASAL3, RASGEF1A, RASGRP1, RDH16, RDH5, REC8, REEP2, RET, RETREG1, RGS1, RGS10, RGS13, RGS7BP, RGSL1, RHCG, RHOH, RNF125, ROPN1B, RORC, RSPO2, RTEL1, RTKN2, RTP3, RTP5, RUFY4, RUNDC3B, RUNX3, S100A4, S100B, S1PR4, SASH3, SCN4A, SCUBE1, SEC14L2, SEC14L3, SEC24C, SEL1L3, SELL, SELPLG, SEMA4A, SEMA4D, SEPTIN1, SERPINC1, SGPP2, SH2D1A, SH2D2A, SH3BP1, SH3BP5, SH3GL3, SHISAL2A, SIGLEC10, SIRPG, SIT1, SLA, SLA2, SLAMF1, SLAMF6, SLAMF7, SLAMF8, SLC10A1, SLC12A1, SLC1A1, SLC1A2, SLC22A1, SLC22A25, SLC25A15, SLC27A5, SLC28A1, SLC2A12, SLC2A2, SLC30A2, SLC38A5, SLC46A3, SLC4A4, SLC5A4, SLC6A1, SLC6A13, SLC6A14, SLC6A2, SLC7A14, SLC9A3, SLCO1A2, SLCO1B1, SLFN12L, SMAD1, SMIM43, SNX20, SOWAHB, SOWAHD, SP140, SPATA18, SPATA46, SPATC1L, SPDYC, SPHK1, SPI1, SPIB, SPIC, SPN, SPOCK2, SPTSSB, SRD5A2, SSTR3, ST6GALNAC5, ST8SIA1, STAP1, STEAP4, SULT1B1, SULT2A1, SULT4A1, SYNGR3, SYT2, SYT9, SYTL1, SYTL3, TACC3, TAGAP, TAP1, TAT, TBC1D10C, TBX21, TCL1A, TECTB, TENM2, TERB2, TESC, TESPA1, TFR2, THEMIS, THRSP, TIFAB, TIGIT, TIMD4, TIMP3, TIPE2, TLR10, TLR8, TM6SF2, TMC6, TMC8, TMEM100, TMEM229B, TMEM252, TMPRSS13, TMSB10, TNFRSF13B, TNFRSF13C, TNFRSF17, TNFRSF18, TNFRSF8, TNFRSF9, TNFSF9, TNIP3, TNNC1, TNNT1, TNS4, TOP3B, TOX, TRAF3IP3, TRAT1, TRIM31, TRIM71, TRO, TROAP, TRPM8, TRPV1, TSKU, TSPAN32, TSTD2, TTC16, TTC24, TTC36, TTPA, TTR, TXNDC5, TYROBP, UBASH3A, UBD, UBE2C, UBE2QL1, UBXN10, UCP2, UGT1A1, UGT1A3, UGT1A4, UGT1A6, UGT1A9, UGT2B10, UGT2B15, UGT2B4, UGT2B7, UGT3A1, UGT8, UNC13D, UPB1, UTS2, VAV1, VCAM1, VSTM2L, VSTM4, WAS, WDFY4, WIPF1, WNK3, WNT10A, WNT10B, XCL1, XCL2, XCR1, XK, ZAP70, ZBED2, ZBED6, ZBP1, ZBTB16, ZBTB32, ZBTB7C, ZIC2, ZMYND12, ZNF23, ZNF385B, ZNF541, ZNF648, ZNF683, ZNF770, ZNF80, ZNF831, ZNRF3

Column: 12672_2023_819_MOESM2_ESM.xlsx-Sheet_3-Unnamed_1
Caption: The 34**2**  Additional file 2: Table S3. The genes related to stemness and Exhausted T cells
Genes (146): AASS, AFP, AQP4, ARL4C, ASAP2, ASCL1, ATP1A2, ATP1A3, AURKB, B4GALNT4, BASP1, BATF, BFSP2, BIRC5, CA2, CA9, CBS, CCL5, CCNB2, CCND2, CCNK, CD53, CDC20, CDCA3, CDCA7, CDCP1, CDT1, CENPA, CMBL, CNKSR1, CNTNAP2, CNTNAP3, COTL1, CRIPTO, CTH, CXCL10, CXCR4, CYBA, DEPDC1B, DNAH11, DNAH8, DUSP9, EHHADH, EOMES, ERRFI1, ESR1, EXPH5, FAT4, FCER1G, FCHO1, FGF13, FGF2, FXYD3, GFRA1, GLS2, GPAM, GPC3, GRPR, GSTP1, GZMB, H2AC25, HLA-B, HLA-DMB, HLA-DPA1, HLA-DQA1, HLA-DRB5, HLA-F, HMGA2, HOPX, IL18, INHBC, JAK3, KIF1A, KIF2C, KRT19, LCK, LIMD2, LST1, MAP4K1, MAPK13, MBL2, MDK, MFAP3L, MMP25, MMP9, MPDZ, MYBL2, MYEF2, MYO1G, MYRIP, NEDD4, NELL2, NID2, NLRP7, NPR3, NTS, OGDHL, PAFAH1B3, PALM2AKAP2, PDE6G, PIK3CD, PIM2, PITX1, PKLR, PPP2R2B, PRKCQ, PRODH, PTPRC, PTTG1, RASGEF1A, REC8, RET, RGS10, RNF125, RUFY4, SH2D2A, SH3GL3, SLC1A1, SLC1A2, SLC2A12, SLC46A3, SLCO1A2, SMAD1, SPI1, ST6GALNAC5, ST8SIA1, SYNGR3, TACC3, TCL1A, TIMP3, TMSB10, TNFRSF8, TNNT1, TOX, TRIM71, TRO, TRPV1, TXNDC5, UBE2C, UGT8, VCAM1, WNT10A, WNT10B, ZIC2, ZNF770, ZNRF3

Column: 12672_2023_819_MOESM1_ESM.docx-1-Gene
Caption: clinical samples previously gathered were included in this study as displayed in Additional file **1**  Additional file 1: Table S1. Clinical characteristics of HCC patients involved in the study. Table S3. The sequences of the qRT-PCR primers used in this study
Genes (15): CD44, CDCA7, CTLA4, ESR1, FCER1G, HAVCR2, HMGA2, LAG3, MYRIP, PAFAH1B3, PDCD1, PROM1, TIGIT, TNNT1, ZIC2
